Paper: PMC9089920
Gene lists read by software from the paper's tables and supplementary files (Rummagene). Names were converted to human gene symbols, whatever the organism studied; row order is not kept.

Column: pgen.1010137.s014.xlsx-Sheet1-Gene_name
Caption: Summary of target-drugs associated with COVID-19 in DrugBank database.(XLSX)  Click here for additional data file
Genes (710): A1BG, A2M, AANAT, ABCA1, ABCB11, ABCC8, ABCC9, ABL1, ACAT1, ACE, ACE2, ACHE, ACTB, ACY1, ADA, ADORA1, ADORA2A, ADORA2B, ADRA1A, ADRA1B, ADRA1D, ADRA2A, ADRA2B, ADRA2C, ADRB1, ADRB2, ADRB3, AGT, AGTR1, AHR, AHSG, AHSP, AKR1C3, AKT1, ALAS1, ALAS2, ALB, ALDH1A1, ALDH1A2, ALDH2, ALDOA, ALKBH3, ALOX15, ALOX5, ALPG, ALPP, ANPEP, ANXA1, ANXA2, AOC1, AOC3, APCS, APLP1, APLP2, APOA1, APOA2, APOA4, APOBR, APOE, APOL1, APP, AR, ARG2, ASIC1, ASIC2, ASL, ASMT, ASPA, ASS1, ATIC, ATP1A1, ATP2C1, ATP4A, ATP5F1A, ATP5F1B, ATP5F1C, ATP5F1D, AURKB, BAAT, BBOX1, BCHE, BCL2, BCR, BDKRB1, BDKRB2, BECN1, BIRC5, BLK, BMP4, BMX, BRCC3, BTK, C1QA, C1QB, C1QC, C1R, C1S, C3, C4B, C4BPA, C4BPB, C5, C8A, C8B, C8G, CA1, CA2, CA4, CACNA1A, CACNA1B, CACNA1C, CACNA1D, CACNA1F, CACNA1G, CACNA1H, CACNA1I, CACNA1S, CACNA2D1, CACNA2D2, CACNA2D3, CACNB1, CACNB2, CACNB3, CACNB4, CACNG1, CACNG2, CADPS, CADPS2, CALB2, CALM1, CALM2, CALM3, CALR, CALR3, CAMLG, CANX, CAPS, CARTPT, CASQ1, CASQ2, CASR, CAST, CAT, CBR1, CCDC51, CCR5, CCS, CD80, CD86, CDH5, CEBPB, CFB, CFH, CFI, CFTR, CHP1, CHRM1, CHRM2, CHRM3, CHRM4, CHRM5, CHRNA10, CHRNA2, CHRNA3, CHRNA4, CHRNA5, CHRNA6, CHRNA7, CHRNA9, CHRNB2, CHRNB3, CHRNB4, CHUK, CIB1, CIB2, CKS1B, CLEC14A, CLEC3B, CLU, CNR1, CNR2, COMP, CP, CPN1, CPN2, CPT1A, CRBN, CSF1R, CSF2RA, CSF2RB, CSNK2A1, CSNK2B, CXCL12, CYP11B2, CYP17A1, CYP1A2, CYP1B1, CYP26A1, CYP26B1, CYP26C1, CYP2D6, CYP3A5, CYP3A7, CYSLTR1, DAND5, DBH, DCD, DDAH1, DDAH2, DDC, DDR1, DHFR, DHFR2, DHODH, DNMT1, DPP4, DSP, EBP, EDNRA, EDNRB, EEF1A1, EGFR, EGLN1, EGLN2, EGLN3, EIF3F, ENO1, EPX, ERBB2, ERBB4, ESR2, ESRRG, ETFDH, F10, F11, F12, F13A1, F13B, F2, F2R, F2RL3, F5, F8, FABP2, FBN2, FBN3, FCGR1A, FCGR2A, FCGR2B, FCGR2C, FCGR3A, FCGR3B, FCN3, FEN1, FGA, FGB, FGF1, FGF19, FGF2, FGF4, FGFR1, FGFR2, FGFR3, FGFR4, FGG, FGR, FKBP1A, FLT1, FLT3, FLT4, FN1, FOLR1, FOLR2, FOLR3, FOS, FRK, FTH1, FXN, GABRA1, GABRA2, GABRA3, GABRA4, GABRA5, GABRA6, GABRB1, GABRB2, GABRB3, GABRD, GABRE, GABRG1, GABRG2, GABRG3, GABRP, GABRQ, GAPDHS, GATM, GC, GCA, GCAT, GJA1, GLO1, GLRA1, GLRA2, GLRA3, GLRB, GLYAT, GLYATL1, GLYATL2, GNMT, GNRHR, GP1BA, GPD1, GPER1, GPR12, GPR18, GPR35, GPR55, GPRC5A, GPX1, GRIA1, GRIA2, GRIA3, GRIA4, GRIN1, GRIN2A, GRIN2B, GRIN2C, GRIN2D, GRIN3A, GRIN3B, GSN, GSR, GSS, GSTA2, GSTM1, GUCY1A2, HBA1, HBB, HCAR2, HCK, HDAC1, HDAC2, HDAC4, HDAC8, HGF, HIBCH, HIF1A, HMGB1, HMGCR, HPGDS, HPR, HRH1, HRH2, HRH4, HRNR, HSP90AA1, HSPA2, HTR1A, HTR1B, HTR1D, HTR2A, HTR2C, HTR3A, HTR3B, HTR3C, HTR3D, HTR3E, HTR6, HTR7, IDO1, IFNAR1, IFNAR2, IFNG, IGFALS, IKBKB, IL17A, IL1B, IL1R1, IL3, IL3RA, IL6, IL6R, IMPDH1, IMPDH2, INS, ITGA2B, ITGA4, ITGA5, ITGAL, ITGB3, ITIH1, ITIH2, ITIH3, ITIH4, ITK, JAK1, JAK2, JAK3, JCHAIN, JUN, JUP, KCNA1, KCNA3, KCND3, KCNH2, KCNH6, KCNH7, KCNJ1, KCNJ11, KCNJ2, KCNJ3, KCNJ4, KCNJ5, KCNJ6, KCNJ9, KCNMA1, KCNN4, KCNQ3, KCNQ5, KDM5D, KDR, KHSRP, KIT, KLKB1, KNG1, KRT1, KRT10, KRT14, KRT16, KRT2, KRT5, KRT6A, KRT7, KRT8, KRT9, L1CAM, LCK, LCN1, LRP1, LRP2, LTA4H, LY96, LYN, MAOB, MAPK8, MDM2, MGP, MMP2, MMP9, MPG, MPO, MT-ATP6, MT-CO1, MT-ND1, MT1A, MT2A, MT3, MTNR1A, MTNR1B, MTOR, MYC, NAAA, NCS1, NDUFC2, NEIL1, NEIL2, NEU1, NEU2, NFKB1, NME1, NOS1, NOS2, NOS3, NOX1, NPC1L1, NPPB, NPR1, NPR2, NPR3, NQO1, NQO2, NR0B1, NR1I2, NR1I3, NR3C1, NR3C2, NRXN1, NT5E, NTRK1, NUCB1, NUCB2, OBP2A, OGFOD2, OPRD1, OPRK1, OPRM1, ORM1, ORM2, OTC, OXT, OXTR, P2RY12, P3H1, P3H2, P3H3, P4HA1, P4HB, P4HTM, PADI1, PADI2, PADI3, PADI4, PADI6, PAM, PARP1, PCDH19, PDCD1, PDCD6, PDE10A, PDE1A, PDE1B, PDE3A, PDE4A, PDE4B, PDE4C, PDE4D, PDE5A, PDE6G, PDE6H, PDGFRA, PDGFRB, PDIA3, PEF1, PF4, PGD, PGLYRP2, PGR, PHYH, PI4K2B, PIK3CD, PIK3CG, PIM1, PIPOX, PLA2G2A, PLAT, PLAU, PLAUR, PLG, PLOD1, PLOD2, PLOD3, POLB, PON1, PPARA, PPARD, PPARG, PPARGC1B, PPIA, PPIF, PPP3R2, PRDX1, PRG2, PRKAB1, PSPH, PTGDR2, PTGER1, PTGES3, PTGIR, PTGIS, PTGR2, PTGS1, PTGS2, PTK2B, PTK6, PZP, RARA, RARB, RARG, RARRES1, RBP4, RCAN1, REN, RET, RGN, RORB, RUVBL2, RXRA, RXRB, RXRG, S100A13, S100A16, S100A2, S100A6, S100A7, S100A8, S100A9, S100B, S1PR1, S1PR3, S1PR4, S1PR5, SCN2A, SCN4A, SCNN1A, SCNN1B, SCNN1D, SCNN1G, SDC2, SELE, SELENOP, SELP, SEMG1, SERPINA1, SERPINA3, SERPINA4, SERPINA6, SERPINB2, SERPINC1, SERPIND1, SERPINE1, SF3B3, SFRP4, SHBG, SHMT1, SHMT2, SIGMAR1, SIRT1, SIVA1, SLC12A1, SLC12A2, SLC12A3, SLC12A4, SLC12A5, SLC15A1, SLC18A1, SLC18A2, SLC22A11, SLC22A6, SLC22A8, SLC29A1, SLC29A2, SLC29A4, SLC2A1, SLC5A2, SLC5A5, SLC6A2, SLC6A3, SLC6A4, SLC7A1, SLC7A11, SLC7A3, SLC7A4, SLC9A1, SLCO1B1, SLCO1B3, SMPD1, SNCA, SOAT1, SOD1, SPARC, SPTBN1, SQLE, SRC, SRD5A1, SRD5A2, SREBF1, SRI, STK17B, TAAR1, TEC, TF, TFPI, TFRC, TGFB1, THBD, TLR7, TLR9, TMLHE, TNF, TNFSF11, TNNC1, TNNC2, TOP2A, TOP2B, TP53, TP73, TPI1, TPT1, TRPA1, TRPM4, TRPM8, TRPV1, TRPV2, TRPV3, TRPV4, TTR, TUBB, TUFM, TXK, TYK2, TYMS, UBA1, UGT3A1, UTRN, VCAM1, VDAC1, VDR, VEGFA, VTN, XPO1

Column: pgen.1010137.s012.xlsx-COVID-19_intron_clusters-gene
Caption: intron clusters (corresponding to 366 genes) that displayed altered splicing in the COVID-19 patients (**S3 Table**)  Summary of all AS events in the lungs of fatal COVID-19 patients.(XLSX)  Click here for additional data file
Genes (357): A2M, ABCA6, ABI1, ABI3BP, ABLIM1, ACSL3, ADAM17, ADGRF5, AFF1, AHCYL1, AKAP13, AKAP9, ALCAM, ALG13, ANAPC16, ANAPC4, ANKHD1, ANP32E, AP2B1, APBB1IP, APLF, AQR, ARHGAP21, ARHGDIB, ARHGEF12, ASAP1, ASPH, ATF6, ATG12, ATP8A1, ATXN2, AVL9, BAZ2B, BCLAF1, BDP1, BLTP1, BPTF, C11orf58, C1orf162, C2CD5, CAPN7, CAST, CCDC146, CCDC30, CCDC50, CCDC7, CCNL1, CCNY, CCPG1, CD163, CD36, CD44, CD68, CD74, CDC42BPA, CDH11, CELF2, CEP162, CFAP69, CFH, CHD1, CHORDC1, CLASP2, CLIC4, CLPTM1, CNOT4, COL1A2, COL6A3, CORO1C, COX7B, CPLANE1, CSDE1, CTNND1, CYP4B1, CYRIB, DAB2, DCN, DCUN1D4, DDHD1, DDX1, DDX39B, DENND4A, DICER1, DIS3, DMD, DNAH14, DNAJC8, DOCK11, DST, DTHD1, EEA1, EFEMP1, EIF3H, EIF4B, ELOC, ELP2, EMC7, ENAH, EPB41, EPB41L2, ERAP2, ERC1, FAM107B, FKBP5, FLRT3, FMN1, FMNL2, FMO2, FN1, FRYL, FYB1, GAB1, GGCT, GLS, GMEB1, GNAS, GOLGB1, GPBP1L1, GUCY1B1, GULP1, HERC6, HERPUD2, HMBOX1, HMGN1, HNRNPA2B1, HNRNPC, HNRNPDL, HP1BP3, HSD17B11, HSPA8, IFT80, IFTAP, IL1R1, IL33R, INTS10, ITGA1, ITGAV, ITGB6, ITPRID2, KAT2B, KAT7, KCTD10, KDM2A, KDM3A, KDM6A, KIAA0319L, KMT2A, KMT2C, KMT2E, KRAS, LAMA4, LAPTM4A, LIMCH1, LRRC28, LRRC49, LRRFIP1, LTBP1, LYZ, LZTR1, MACC1, MACF1, MAMDC2, MAP2, MARCHF7, MARK3, MBIP, MEAF6, MEF2D, MGAT5, MLLT10, MRPS30, MTIF3, MYH10, MYH11, MYL6, MYO5A, MYO9A, N4BP2, N4BP2L2, NAMPT, NAP1L1, NBAS, NCOA1, NEDD4L, NEK7, NEO1, NF1, NFE2L2, NFIB, NFIC, NKAPD1, NOL8, NOSTRIN, NR3C1, NRDC, NRDE2, ODF2L, PAM, PAPOLG, PATJ, PBX3, PCM1, PDE4D, PDE8A, PDHX, PDLIM1, PDLIM5, PHF21A, PHIP, PIAS1, PIK3R1, PLEKHH2, PLPP1, PMP22, POGZ, PPARG, PPP1R12A, PRG4, PRKD3, PRPF40A, PRRC2C, PTEN, PTK2, PTMA, PTPN2, PTPRB, PTPRC, RAD50, RALGAPA2, RARRES2, RARS2, RBBP6, RBM26, RBM39, RBMS1, RBMS2, RBPMS, RESF1, RFTN1, RHOBTB1, RNF214, RNF38, ROCK2, RPF2, RPGRIP1L, RPL6, RPS24, RPS3A, RRBP1, RSRP1, RTN4, RTRAF, RUFY1, RUFY3, RWDD1, SAFB, SAMHD1, SAT1, SCN7A, SCYL2, SEC31A, SELENOP, SELP, SENP2, SENP7, SETX, SFTPB, SH3GLB1, SLAIN2, SLC25A24, SLC35D2, SLC35F5, SLC38A1, SLC38A2, SLIT2, SLMAP, SLTM, SMAD3, SMC5, SMCHD1, SNX13, SNX2, SORBS1, SORT1, SP100, SPP1, SPTBN1, SRP19, SRPK2, SRRM1, STAG2, STAU1, STK38, STX16, STXBP5, SULF1, SYNCRIP, SYTL2, TACC1, TAF1, TASOR, TBC1D23, TBC1D9, TCERG1, TCF12, THOC1, TIA1, TJP1, TMEM100, TMEM59, TMEM87A, TNS1, TPM1, TPM2, TPM3, TRIP11, TTC3, TTN, TUT7, TXNL1, UACA, UBA6, UBE2D3, UBE2L3, UBE3A, UFC1, UQCRB, USP34, UTP11, UTRN, UTY, VEGFA, VPS13A, VPS13B, VPS13C, WAPL, WARS1, WASHC4, WASHC5, WDFY3, WDR26, WIPI1, XPO7, XRCC5, XRN1, YLPM1, YTHDC1, YTHDF2, ZBTB20, ZCCHC10, ZDHHC6, ZMAT1, ZMYM5, ZNF106, ZNF326, ZNF346, ZNF562

Column: pgen.1010137.s015.xlsx-S6A_Splicing_Validations-Gene
Caption: μM each, and ChoiceTaq Blue MasterMix (Denville) according to manufacturer instructions. Exon-specific PCR primers (**S6 Table**)  Splicing and DTE validation primers.(XLSX)  Click here for additional data file
Genes (6): CD74, LRRFIP1, MACF1, PDLIM5, RPS24, SH3GLB1

Column: pgen.1010137.s013.xlsx-Moderate-geneSymbol
Caption: severe, and ICU (n = 754, 1,022, and 1,246 genes, respectively; Fig 5D and **S4 Table**)  Summary of all AS events in the moderate, severe and ICU COVID-19 patients.(XLSX)  Click here for additional data file
Genes (601): AAAS, AASDH, ABCC1, ABCC5, ABHD11, ABI1, ACAD10, ACCS, ACOX3, ADAM15, ADAM8, ADARB1, ADPRS, AHCTF1, AKAP11, AKAP8, AKAP9, ALAS1, ALKBH3, ALKBH6, ALS2CL, AMACR, AMN1, ANKRD36, ANKRD36B, ANKRD9, ANXA1, AP1G1, AP4M1, AP5Z1, APOBEC3B, APP, APTX, ARFIP2, ARHGAP25, ARHGEF11, ARHGEF3, ARMH3, ARPC2, ARSD, ATF2, ATF7IP2, ATG16L2, ATG4D, ATP13A2, ATP5MK, ATP8B4, ATXN1, AUH, BANP, BAZ2A, BBS2, BBX, BCAS2, BCL2L12, BEND5, BFAR, BICD2, BIN3, BNIP2, BORA, BRD4, BTG3, C16orf86, C1orf159, C20orf96, C2CD2, C9orf85, CADM1, CAPN3, CAPRIN2, CARD19, CARD8, CARF, CASK, CASP8, CAST, CASZ1, CBLL1, CBX7, CBY1, CC2D1A, CCDC142, CCDC32, CCDC66, CCHCR1, CCM2, CCNJ, CCNL2, CCNT1, CCR6, CD163, CD22, CD53, CD83, CDC42, CDK5RAP2, CELF1, CEP57L1, CERT1, CES4A, CHD1L, CHURC1-FNTB, CIC, CIMAP1B, CLDND1, CLEC16A, CLIP4, CLK3, CMC1, CNOT1, CNOT2, COG2, COX15, CRBN, CREB3L4, CREM, CROCC, CRYZL1, CTC1, CTNND1, CYB5D1, CYRIB, D2HGDH, DCTN2, DDX3X, DDX47, DDX51, DDX59, DENND1A, DENND4B, DERL3, DESI2, DGKA, DHRS1, DHRS7B, DHX32, DMAC2, DMTF1, DNHD1, DOK1, DPEP2, DPY19L4, DRG2, DTWD1, DUS4L-BCAP29, ECPAS, EEF1D, EHBP1, EHMT2, EIF2B5, EIF4G1, ELMOD3, ELOVL1, ELP5, EMSY, EPG5, EPN1, ERICH1, ERLIN2, ETV7, EWSR1, EZH2, FAHD2A, FAM135A, FAM169A, FAM193A, FAM219B, FAM221A, FAM241B, FANCE, FBF1, FBL, FBXL12, FBXL6, FBXO7, FCHO1, FCRL1, FDX2, FIG4, FRG1, FSD1L, FYN, GALE, GALNT6, GALT, GAPVD1, GATAD2A, GBP2, GCLM, GCN1, GFM1, GGA1, GGT1, GIT1, GK, GK5, GLCE, GLT1D1, GNLY, GOLT1B, GPR107, GSTZ1, GUCY1A1, HACL1, HAUS2, HBP1, HCFC1, HCFC2, HDAC11, HDAC8, HEATR5A, HERPUD1, HHAT, HIPK3, HMGN1, HNRNPH3, HSDL2, IFNAR1, IFNAR2, IFNLR1, IL6ST, ILF3, ILKAP, IMPDH2, INTS13, INTS4, ISM1, ITGB7, JAML, KANSL2, KAT2B, KAT7, KCTD20, KDM2A, KDM6A, KDM7A, KHDC4, KIAA1328, KIF13A, KIF16B, KLC1, KLHL24, KLHL32, KLRC4-KLRK1, KMT5B, LAIR1, LARP1, LCN10, LDLR, LEF1, LETMD1, LIG4, LILRB2, LIMS1, LRP8, LRR1, LRRFIP1, LSS, LUC7L3, LY6E, M6PR, MADD, MAEA, MAN2C1, MAP3K1, MAP3K20, MAP3K8, MAP4K1, MAPK8, MBNL1, MCPH1, MED23, MED30, MEF2C, MEN1, METTL22, METTL23, METTL8, MGA, MGAT1, MIDEAS, MIOS, MITD1, MLC1, MLKL, MORF4L2, MORN3, MPPE1, MRNIP, MRPL55, MRRF, MTERF4, MTHFR, MTMR2, MTX2, MYO19, MZB1, NAA16, NARF, NARS1, NAT1, NBAS, NBPF12, NCALD, NCK2, NDUFA3, NDUFB2, NEDD1, NEDD9, NEIL1, NEK7, NET1, NFKBIE, NIPBL, NLRP3, NMRAL1, NOD2, NOL11, NOP58, NOTCH2NLC, NQO2, NR2C1, NUDT17, NUDT22, NUMA1, NUMB, NUP58, NUSAP1, OGDH, OGFOD2, ORMDL1, OSBPL1A, OSGEPL1, P4HB, PABPC1L, PACRGL, PACSIN2, PAK1, PAK4, PANK4, PANX1, PAQR3, PARP15, PBX1, PCGF6, PCK2, PCMT1, PCNX2, PDPR, PER1, PEX7, PGAP2, PHF20, PHTF2, PIBF1, PICALM, PIDD1, PIGF, PIN4, PIP4K2B, PKD2, PKMYT1, PKN1, PLD2, PLD3, PLPP5, PLSCR1, PLXNC1, POC5, POMT1, PPARGC1B, PPIP5K2, PPOX, PPP2R2A, PPP2R5A, PPP6R3, PPRC1, PQBP1, PRH1, PRIMPOL, PRKCD, PRKDC, PRMT7, PRPSAP2, PRR5, PSEN1, PSMA4, PSME2, PSME3IP1, PSPH, PTGS1, PTPN9, PTPRJ, PYROXD1, R3HCC1L, R3HDM2, RABEP1, RABGGTA, RABL2A, RALGAPA2, RANGRF, RASA1, RASSF4, RB1CC1, RBIS, RBL1, RBM25, RBM48, RBM5, RC3H1, RCBTB2, RCSD1, REPS1, RGS14, RIC8B, RIDA, RIPK3, RMDN1, RNF146, RNH1, RPL3, RPS24, RPS9, RRN3, RSRC2, RTN2, RWDD3, RYK, RYR1, SAMD10, SAMD9L, SAXO6, SCAF11, SCAI, SCMH1, SDCCAG8, SEC24C, SENP2, SENP5, SERPINA1, SETD4, SGMS2, SH2D3C, SH3YL1, SHOC2, SIRAL1, SIRPA, SIRPB1, SIRPD, SIRT6, SIRT7, SLC22A4, SLC25A14, SLC25A3, SLC25A45, SLC26A6, SLC2A13, SLC2A8, SLC2A9, SLC35F6, SLC6A6, SLC71A1, SLC7A7, SLC8A1, SMAD5, SMARCAD1, SMARCB1, SMARCD3, SMC2, SMC5, SMPDL3A, SNAP23, SNED1, SNX17, SNX3, SOD2, SPATA6, SPG7, SPOPL, SRD5A3, SRSF6, SSX2IP, ST3GAL5, ST6GAL1, ST6GALNAC6, STAB1, STARD3, STARD3NL, STAT2, STAU2, STIMATE-MUSTN1, STK16, STK36, STK40, STPG1, STXBP5, SUCLG2, SYNRG, SYTL1, TAF2, TARBP1, TARS3, TBC1D22B, TBC1D5, TBCE, TCAIM, TCF25, TCF3, TCFL5, THAP5, THBS3, THG1L, THUMPD2, TIRAP, TMBIM1, TMBIM6, TMEM116, TMEM218, TMEM220, TMEM38B, TMEM39A, TMF1, TMUB2, TNFRSF10B, TNFRSF25, TNFRSF8, TOP1MT, TOP6BL, TOR1AIP2, TRA2B, TRIM23, TRIM24, TRIP11, TRIT1, TRMT2B, TRMU, TRPS1, TSPAN17, TSTD3P, TTC24, TTC7A, TUBA1A, TUBE1, TUT4, U2AF1L4, UBAP2, UBAP2L, UBE2I, UBE3C, UBN1, UIMC1, UPP1, USP45, USP53, VEZT, VIM, VNN2, VPS13B, VPS37C, WARS1, WASHC3, WDFY3, WDPCP, WDR35, WDR37, WIPF1, XRRA1, YLPM1, YY1AP1, ZEB2, ZFYVE1, ZKSCAN4, ZMYM2, ZMYND15, ZNF100, ZNF195, ZNF211, ZNF23, ZNF280D, ZNF292, ZNF333, ZNF337, ZNF354C, ZNF383, ZNF487, ZNF559, ZNF559-ZNF177, ZNF568, ZNF600, ZNF619, ZNF638, ZNF655, ZNF669, ZNF675, ZNF708, ZNF74, ZNF79, ZNF839, ZNF875, ZWINT

Column: pgen.1010137.s013.xlsx-Severe-geneSymbol
Genes (821): AAMP, ABCC5, ABCD4, ABHD11, ABI1, ACAA1, ACAD11, ACCS, ACE, ACER3, ACIN1, ACO2, ACP6, ACVR1, ACYP1, ADAM10, ADAM15, ADAM28, ADAMTS10, ADGRE2, AGO3, AHCTF1, AHI1, AKAP11, AKAP8, ALAS1, ALG13, ALPK1, ALS2CL, AMPD2, ANKFY1, ANKRD36, ANKRD36B, ANKRD55, ANO6, ANXA2, AP1G1, APBB3, APOBEC3B, APOL3, APPL2, APTX, ARFGAP3, ARGLU1, ARHGAP25, ARHGEF18, ARHGEF3, ARHGEF40, ARID5A, ARMC1, ARMH1, ARRDC2, ARRDC4, ATF1, ATG16L2, ATM, ATOSB, ATP10D, ATP13A1, ATP5MK, ATP6V0D1, ATXN1, ATXN2L, ATXN7, ATXN7L2, AUH, AUTS2, B4GALT3, B4GALT4, BAIAP2, BAZ2A, BAZ2B, BBIP1, BBS2, BBX, BCAT2, BCLAF1, BCS1L, BDH2, BHLHE40, BIN3, BLOC1S6, BMAL1, BORA, BRF1, BTG3, BTN3A1, BTN3A2, BTN3A3, BUD13, BUD31, C16orf86, C1orf159, C1orf162, C22orf39, C5orf63, C9orf72, CARD16, CARD19, CARF, CARS1, CASK, CASP1, CASP8, CAST, CCDC32, CCDC66, CCM2, CD1E, CD226, CD3G, CD44, CD53, CD83, CDC42SE1, CDK8, CELF1, CEP164, CEP170, CEP350, CEP63, CERT1, CFAP119, CFAP298, CFAP410, CHD1, CHD2, CIC, CIMAP1B, CLASP1, CLCC1, CLDND1, CLEC7A, CLK1, CLK2, CLK3, CLK4, CLMN, CNDP2, CNOT1, CNOT8, CNTRL, COA1, COASY, COLQ, COMTD1, COPS6, CPM, CPNE1, CPSF7, CRBN, CRCP, CREBZF, CRYZL1, CSGALNACT2, CTCF, CTDP1, CTLA4, CTNND1, CTPS1, CTSB, CUL5, CUL7, CYRIB, DAGLB, DAPK1, DCAF16, DCTN2, DCTN4, DDIT3, DDX11, DDX17, DDX20, DDX3X, DDX47, DDX5, DDX51, DEDD2, DEGS1, DHDDS, DHX32, DHX34, DHX35, DHX40, DIS3, DISC1, DLG1, DMTF1, DNAJB12, DNHD1, DOK1, DPAGT1, DPEP2, DPM1, DPY30, DUS1L, DUS4L-BCAP29, DUSP18, EEF2KMT, EFHC2, EHBP1L1, EI24, EIF4A2, EIF4G1, EIF4G3, EIF5, ELF1, ELF2, ELMOD3, ELOC, EMC9, EMP3, ENOSF1, ENSA, EOLA2, EPB41, EPC1, ERCC3, ERI3, ERN1, ETNK1, EVA1C, EWSR1, EXOC3L1, EXT1, EZH2, FAHD2B, FAM107B, FAM120B, FAM135A, FAM219B, FAM221A, FAM227B, FAM228B, FAN1, FASTKD1, FAXDC2, FBXL12, FBXO25, FBXO38, FBXO4, FBXO42, FCAR, FCGR2C, FCGRT, FCRL1, FCRL3, FCSK, FGR, FLT3LG, FLVCR2, FNDC3A, FOSB, FOXN2, FRG1, FYB1, FYN, G2E3, GAB2, GABPB2, GADD45B, GALNT6, GATD1, GBF1, GBP3, GFM1, GGCX, GK5, GLA, GLT1D1, GMFG, GMPPA, GNLY, GOLGA8A, GOLT1B, GON4L, GORASP1, GPR155, GRAP, GRINA, GRK3, GSK3B, GTPBP1, GUCY1A1, HAPLN3, HBP1, HCFC2, HDAC8, HDAC9, HEATR6, HEMK2, HERC1, HERPUD1, HERPUD2, HIF1A, HIPK1, HIRA, HMOX2, HNRNPA2B1, HNRNPDL, HNRNPH3, HNRNPR, HPS1, HRAS, HSDL2, HSPA14, IFRD1, IFTAP, IKZF1, IKZF2, IL12RB2, IL15RA, IL17RC, IL1B, ILKAP, INPP1, INTS13, INTS14, IP6K2, IQCB1, IRF2BP2, IRF4, IRF5, IRF9, ITGB7, ITIH4, IVNS1ABP, JAML, JMJD1C, JMJD8, KANSL1, KANSL2, KAT6A, KAT7, KDM2A, KDM3A, KDM7A, KLF6, KLHL8, KMT2E, KYAT1, L3MBTL1, L3MBTL3, LAIR1, LARP1, LARP4, LCMT1, LDLR, LEF1, LILRA6, LIMS1, LIN9, LIPT1, LNX2, LOC102724023, LRIG2, LRP8, LRR1, LRRC14, LRRC45, LRRC8C, LST1, LTAP1, LTO1, LUC7L3, LZTFL1, MAN2C1, MAP3K1, MAP3K8, MAP4K1, MARK3, MBNL2, MCM7, MCTP1, MCTP2, MEAF6, MED17, MED20, MED30, MEF2C, MEI1, METTL14, METTL26, METTL3, METTL8, MFSD2B, MFSD8, MGAT1, MGLL, MIOS, MKS1, MLXIP, MOGS, MPND, MPPE1, MRPL48, MRPS6, MRTFA, MS4A4E, MS4A7, MSH5, MSL3, MTERF4, MTFR1L, MTMR8, MTOR, MTRF1L, MTSS1, MVK, MYCBP2, MYLIP, MYO9B, MZB1, MZF1, N4BP2L2, NAA16, NAB2, NAE1, NAGK, NASP, NAT9, NCALD, NCEH1, NCK2, NCOA3, NCSTN, NDRG2, NDUFA3, NDUFAF5, NDUFB2, NECAB3, NECAP1, NEDD9, NEK3, NEK7, NET1, NGDN, NGLY1, NIBAN3, NIPA1, NIPBL, NLRC5, NLRP3, NLRX1, NOL11, NOL8, NOTCH2, NOTCH2NLC, NPHP3, NPRL2, NR1D2, NR1H2, NR1H3, NR4A1, NR4A2, NSDHL, NSRP1, NSUN4, NTMT1, NUAK2, NUBP2, NUMB, NUP42, NUP50, NUP58, NUP62, NXF1, OGA, OGG1, ORC2, OSGEPL1, P2RX5, PAK4, PANK4, PAQR3, PARP15, PARP16, PARP2, PCGF3, PCIF1, PDCD6IP, PER1, PEX1, PEX2, PEX5, PHC2, PHF7, PHIP, PHTF2, PHYKPL, PIDD1, PIGQ, PIGT, PILRB, PIN4, PIP4P1, PISD, PKIA, PKIG, PKMYT1, PKN1, PLAGL1, PLD2, PLK3, PLSCR1, PMS2, PNISR, PNPLA8, POC5, POLDIP3, POLK, POLR1C, POLR2D, POLR2J3, POLR3F, POMGNT1, PPIL2, PPP1R12A, PPP2CA, PPP3CA, PPP4R3A, PPRC1, PPTC7, PQBP1, PRC1, PRDM1, PRDM4, PREPL, PRKAR1A, PRKCQ, PRP4K, PRR5, PSMC6, PSME3IP1, PSMG4, PTAR1, PTCD1, PTPRE, PTPRO, PXK, PYM1, R3HCC1L, RABGGTB, RABL2A, RALGAPA2, RAMAC, RANBP2, RASA1, RASGRP3, RBL1, RBM14, RBM23, RBM39, RBM47, RBM48, RBM5, RBMX, RCBTB2, RCSD1, RECK, RELCH, REPS1, RGS3, RHOT2, RHOU, RIC1, RIC8B, RIF1, RIPK2, RIPK3, RNF123, RNF181, RNF19A, RNMT, RPGR, RPS24, RPS9, RPUSD1, RRM2B, RRP8, RSRC2, RSRP1, RUSC1, RWDD3, SAE1, SAMSN1, SANBR, SCAMP1, SCMH1, SCYL1, SDF2, SDHC, SEC14L1, SELP, SEMA4B, SENP2, SERINC5, SERPINA1, SERPINF1, SETD2, SETD5, SF3B1, SH3TC1, SHKBP1, SHMT2, SIDT1, SIPA1L1, SIRPB1, SIRT7, SLAMF1, SLC11A1, SLC12A6, SLC17A9, SLC20A1, SLC22A15, SLC25A12, SLC25A14, SLC25A16, SLC25A3, SLC25A36, SLC2A6, SLC35D2, SLC38A2, SLC41A3, SLC66A2, SLC66A3, SLC67A2, SLC71A1, SLC7A7, SLFN12L, SMC2, SMUG1, SNAP23, SNAPC2, SNRNP70, SNRPA1, SNX17, SNX19, SNX3, SOD2, SP3, SPATA20, SPIDR, SPRING1, SREBF1, SREK1, SRPK2, SRSF3, SRSF5, SRSF7, SS18, ST3GAL5, ST6GAL1, ST8SIA6, STAG1, STAM, STAT2, STIMATE-MUSTN1, STK16, STX2, SYNJ1, SYNJ2BP-COX16, SYVN1, TAF11, TAF2, TAMALIN, TARBP1, TARS3, TBC1D5, TBCE, TCF3, TCFL5, TCP11L2, TDRKH, TENT2, TENT4B, TEP1, TESK2, TET2, TEX10, THAP5, THAP7, THBS1, THEMIS2, TINF2, TKT, TLE3, TLR2, TM2D1, TM6SF1, TMBIM6, TMEM106C, TMEM120A, TMEM14B, TMEM161B, TMEM218, TMEM220, TMEM230, TMEM25, TMEM39A, TMEM63A, TMEM91, TNFRSF4, TNFSF12, TNRC6A, TNRC6B, TOE1, TOGARAM1, TOMM34, TOMM40L, TOP3B, TOPORS, TP53BP1, TP53I13, TPK1, TRA2A, TRA2B, TRIM24, TRIQK, TRMO, TRMT61B, TRNAU1AP, TRNT1, TRPS1, TSC22D2, TSEN2, TSPAN17, TSPOAP1, TTC13, TTC38, TTLL3, TUBD1, TUBGCP4, TUBGCP5, TWF1, TXNRD2, UBAP2L, UBL7, UBR1, UBR2, UBXN2B, UCHL5, UNK, UNKL, UPF3A, UPP1, UROS, USF1, USP1, USP15, USP28, USP8, USPL1, UVSSA, VCPKMT, VIM, VPS29, WASHC3, WASHC4, WDFY2, WDR4, WDR47, WDR75, WSB1, WTAP, XAF1, XRCC4, XRRA1, YARS2, YLPM1, YPEL5, ZBED3, ZBTB1, ZBTB21, ZBTB40, ZC3H18, ZCCHC10, ZDHHC3, ZEB2, ZFAND2A, ZMYM1, ZMYND8, ZNF10, ZNF107, ZNF143, ZNF146, ZNF18, ZNF195, ZNF211, ZNF23, ZNF266, ZNF273, ZNF317, ZNF331, ZNF33A, ZNF35, ZNF354C, ZNF410, ZNF420, ZNF429, ZNF44, ZNF451, ZNF484, ZNF487, ZNF512, ZNF518A, ZNF561, ZNF569, ZNF584, ZNF586, ZNF600, ZNF638, ZNF669, ZNF691, ZNF692, ZNF708, ZNF714, ZNF831, ZNF839, ZSWIM7, ZWINT

Column: pgen.1010137.s013.xlsx-ICU-geneSymbol
Genes (1003): AACS, ABCC3, ABCC5, ABCD4, ABCF3, ABHD11, ABHD5, ABI1, ABI2, ACAA1, ACAD10, ACADVL, ACLY, ACP3, ACTR3B, ADAM15, ADAM28, ADD1, ADGRE2, ADPGK, ADRM1, AFDN, AFG1L, AGFG2, AGTPBP1, AKAP13, AKAP7, AKAP8, ALAS1, ALOX5, ALS2CL, AMN1, AMPD2, AMPD3, ANKLE2, ANKMY1, ANKRD10, ANKRD13C, ANKRD36, ANKS6, ANKZF1, ANO6, ANO9, AP1B1, AP1G1, AP1G2, AP5Z1, APOBEC3B, APTX, ARFGAP3, ARGLU1, ARHGAP12, ARHGAP25, ARHGAP31, ARHGDIB, ARHGEF1, ARHGEF11, ARHGEF18, ARHGEF3, ARHGEF40, ARID5A, ARMH1, ARMH3, ARPC1B, ARRDC2, ASCC1, ATG13, ATG16L1, ATG2B, ATOSB, ATP11A, ATP13A1, ATP5MJ, ATP5MK, ATP6V1H, ATP8B4, ATXN7, BAP1, BAZ2A, BBIP1, BBS9, BBX, BCAS3, BCLAF1, BECN1, BEND5, BHLHE40, BICD2, BLOC1S6, BLTP1, BNIP2, BORA, BPHL, BRF1, BTG3, BTN3A1, BTN3A2, BTN3A3, BUD31, C11orf21, C12orf42, C14orf93, C16orf86, C1orf159, C2, C3orf18, C9orf85, CALM1, CAMTA2, CAPN10, CAPN12, CAPN7, CAPRIN2, CARD19, CARD9, CASK, CASP10, CASP8, CAST, CBY1, CC2D1A, CC2D1B, CCDC159, CCDC191, CCDC25, CCDC66, CCDC88B, CCDC91, CCM2, CCND3, CCNL1, CCNT1, CCR6, CD22, CD226, CD36, CD44, CD53, CD72, CD83, CDC45, CDH23, CDK7, CDK8, CEMIP2, CEP164, CEP350, CERT1, CES2, CHD1, CHD2, CHD8, CHI3L2, CHST10, CHUK, CIITA, CIMAP1B, CIRBP, CLDND1, CLEC17A, CLK1, CLK3, CLK4, CLOCK, CMC1, CMTM8, CNBP, CNST, COA1, COMMD3, COQ3, COQ6, COQ8A, COX11, CRACR2A, CRAT, CREBRF, CREM, CRIP3, CROT, CRYZ, CSF1, CSGALNACT2, CSTPP1, CTDP1, CTNNB1, CTNND1, CTNS, CTPS1, CTSB, CTSL, CXXC1, CYB5R1, CYBC1, CYP2R1, CYRIB, DAGLB, DCAF16, DCAF6, DCLRE1C, DCTD, DCTN2, DDHD2, DDIT3, DDX39A, DDX3X, DDX42, DDX46, DDX47, DDX51, DECR2, DEDD2, DEF8, DENND10, DENND4B, DENND6B, DERL2, DERL3, DGCR8, DGKA, DGLUCY, DGUOK, DHRS1, DHX32, DHX40, DIS3L2, DISC1, DMAC2L, DMTF1, DNAJC2, DNAJC4, DNASE1, DNHD1, DNM2, DOCK9, DONSON, DPEP2, DPH7, DPY19L4, DPY30, DTWD1, DUS3L, DUSP5, DYM, ECHDC1, ECPAS, ECSIT, EEF1D, EFCAB14, EHBP1, EI24, EIF4G3, EIF5, ELF1, ELF2, ELK4, ELOVL1, ELP5, EMC9, EPB41, ERC1, ERGIC3, ERLIN1, ERLIN2, ERMP1, ERN1, ERP29, ETF1, EWSR1, EXOG, EYA3, EZH2, FAAH, FAHD2B, FAM107B, FAM135A, FAM149B1, FAM169A, FAM193A, FAM193B, FAM219B, FAM222B, FAM53C, FANCE, FAXDC2, FBXL12, FBXL6, FBXO42, FCAR, FCGRT, FCRL1, FCRL2, FCSK, FDPS, FGFR1OP2, FGGY, FIP1L1, FLAD1, FLNA, FLVCR2, FLYWCH1, FMO4, FOSB, FOXN2, FPR2, FRMD4B, FSD1L, FYB1, FYN, G2E3, GAB2, GALE, GALNT6, GALT, GAPVD1, GBF1, GBP2, GBP3, GBP5, GCOM1, GCSAM, GGA1, GGA3, GGT1, GK, GLA, GLUL, GNLY, GOLGA8A, GPAT3, GPBP1, GPR137, GRAP2, GRINA, GSTM4, GUCY1A1, HACE1, HAL, HAUS2, HAX1, HBP1, HCFC2, HCN3, HDAC5, HDAC6, HDAC8, HDAC9, HDHD2, HEATR5B, HERC1, HERPUD1, HERPUD2, HGS, HIF1A, HIPK1, HLCS, HMGCR, HMGCS1, HMGN1, HMGXB3, HNRNPH1, HNRNPH3, HOOK2, HPS1, HPS3, HPS5, HRAS, HSH2D, HYLS1, IDUA, IFRD1, IFT27, IFT88, IFTAP, IKZF1, IL10RA, IL15, IL15RA, IL18RAP, IL1B, IL1RAP, IMPDH2, INPP5A, INPP5F, INPP5K, IP6K2, IQCB1, IRF1, IRF2BP2, IRF3, IRF9, ISOC2, ITGAE, ITGB1BP1, ITPA, IVNS1ABP, JAML, JMJD1C, JTB, KANSL3, KAT6B, KCNQ1, KCTD20, KDM4C, KDM5A, KDM6A, KDM7A, KIAA1191, KLF6, KLHDC2, KLHDC4, KLRC4-KLRK1, KMT2A, KYAT1, L3MBTL1, LAIR1, LAMTOR3, LARP1, LARP4, LATS1, LCN10, LCOR, LCORL, LDLR, LDLRAD4, LEF1, LGALS8, LGR6, LIG1, LILRA2, LILRA6, LILRB2, LIMS1, LIPE, LIPN, LMBR1, LMNTD2, LONRF3, LPCAT4, LPIN2, LRR1, LRRC23, LRRC28, LRRFIP1, LST1, LTAP1, LUC7L3, LYRM9, LYSMD4, LZTFL1, MACROH2A1, MAK16, MAN2A2, MAP3K1, MAP3K8, MAP4K1, MARCHF8, MARF1, MARK3, MASTL, MBD2, MBNL1, MBNL2, MBTPS1, MCM7, MCRIP2, MCTP2, MEAF6, MED1, MED17, MEI1, MEIS1, METTL17, METTL26, MFSD2B, MGAT1, MGLL, MGME1, MGST1, MIB2, MIEF1, MIER3, MINDY3, MIOS, MKNK2, MLKL, MMAB, MMS19, MOGS, MPDU1, MPND, MPPE1, MPV17, MPZL1, MRPL1, MRPL2, MRPL43, MRPL48, MRPL52, MRPL55, MS4A7, MSANTD2, MSL3, MTERF3, MTERF4, MTFR1L, MTIF3, MTMR10, MTR, MUS81, MYCBP2, MYL5, MZB1, NAA16, NAA25, NAALADL1, NAB2, NABP1, NADSYN1, NAGK, NAP1L1, NAP1L4, NARF, NAT9, NBPF1, NCALD, NCAPG2, NCOR2, NDOR1, NDRG2, NDUFAF5, NDUFB2, NDUFV3, NECAB3, NECAP1, NEDD9, NEIL2, NEK3, NFU1, NFYB, NGDN, NIPBL, NKTR, NLRP3, NMD3, NOL11, NOL8, NOM1, NOP58, NOTCH2, NOTCH2NLC, NPHP3, NQO2, NR1H2, NR4A2, NRF1, NRIP1, NSD3, NSMAF, NT5C2, NT5C3A, NUAK2, NUBP2, NUDT17, NUDT22, NUDT9, NUMA1, NUMB, NUP155, NUP62, NXF1, ODF2L, OFD1, OGA, OPA1, OSBPL8, OSGEP, OXCT1, PACC1, PANK4, PARP15, PARP2, PARP3, PCBP4, PCGF3, PCIF1, PCMT1, PCNX1, PDE4DIP, PDK1, PELI1, PER1, PER2, PEX1, PEX26, PFN2, PGAP2, PGS1, PHC3, PHF20, PHF20L1, PHF7, PHKA2, PHPT1, PHTF2, PHYH, PHYKPL, PIAS2, PICALM, PIDD1, PIGA, PIGF, PIGG, PIGH, PIGT, PIK3C2A, PIKFYVE, PIN4, PIP4P1, PKD1, PKIG, PKMYT1, PLAUR, PLB1, PLD2, PLK3, PLPP5, PLSCR1, PNISR, POC5, POGLUT1, POLG2, POLM, POLR2D, POLR3D, PPM1F, PPP1R12B, PPP2CA, PPP4R3A, PPRC1, PPTC7, PQBP1, PRDM15, PRDM4, PREB, PRKCD, PRKN, PRKRIP1, PRMT7, PROCA1, PROSER3, PRPF3, PRRC2C, PSMB4, PSME2, PSME3IP1, PSMG4, PSPH, PTAR1, PTCD1, PTGS1, PTK2, PTPN13, PTPN2, PTPN4, PTPRE, PTPRJ, PUS1, PWWP2A, PWWP2B, PYROXD2, R3HCC1L, R3HDM1, RAB3IP, RAB4A, RABGGTB, RAD1, RAD51D, RAD52, RALB, RALGAPA2, RALGAPB, RALGPS2, RANGRF, RAP1B, RASA1, RASGRP3, RASGRP4, RASSF4, RAVER1, RBIS, RBM23, RBM33, RBM39, RBM47, RBM48, RBM5, RBM8A, RBMX, RCOR3, RCSD1, RERE, RFNG, RFWD3, RGL4, RHOT1, RHOT2, RIC1, RICTOR, RIPK2, RIPOR1, RNF111, RNF14, RNF146, RNF181, RNF19A, RNMT, ROBO3, RPAIN, RPE, RPL17, RPP30, RPRD1A, RPS15, RPS24, RPS6KB1, RPS6KB2, RPS9, RREB1, RSRC2, RYK, S100A13, SAAL1, SAE1, SAMD9L, SAMSN1, SAT1, SCAI, SCMH1, SCYL1, SDCCAG8, SDR39U1, SEC14L1, SEC24C, SEMA4B, SEMA4F, SENP2, SENP5, SEPTIN2, SERF2, SERPINF1, SETD5, SF3B1, SFI1, SFXN5, SGK3, SGMS2, SH2B2, SH3BP2, SH3TC1, SHC1, SHMT1, SIGIRR, SIGLEC10, SIRPD, SKAP1, SLAMF7, SLC11A1, SLC12A6, SLC17A9, SLC20A1, SLC22A15, SLC22A17, SLC25A17, SLC25A36, SLC25A4, SLC25A45, SLC35A3, SLC35D2, SLC36A1, SLC37A4, SLC38A2, SLC38A9, SLC43A2, SLC49A3, SLC71A1, SLC9D1, SLFN11, SLMAP, SMARCA4, SMARCB1, SMC2, SMC5, SMC6, SMG5, SMU1, SNRNP70, SNRPA1, SNX19, SOD2, SP3, SPAG8, SPATA13, SPECC1L, SPOPL, SRBD1, SREK1, SRSF3, SRSF5, SRSF6, SRSF7, SS18, SSX2IP, ST3GAL1, ST3GAL4, ST3GAL5, ST6GAL1, ST7, STAB1, STAG2, STAM2, STARD3, STIMATE-MUSTN1, STK36, STK38L, SUB1, SUN2, SURF4, SYNE1, SYNE4, SYNJ2, TAF1A, TAMALIN, TANGO2, TARBP1, TARBP2, TARDBP, TASOR, TASOR2, TBCE, TBCEL, TCF4, TCHP, TCP11L1, TDG, TDRD3, TEFM, TENT2, TEPSIN, TFAM, TFPT, TFRC, THBS1, THBS3, THEMIS2, TIMM44, TINF2, TLE3, TLR2, TLR5, TMBIM1, TMBIM6, TMEM106C, TMEM116, TMEM131, TMEM131L, TMEM135, TMEM14B, TMEM208, TMEM218, TMEM230, TMEM234, TMEM25, TMEM254, TMEM39A, TMEM39B, TMEM91, TMUB2, TNRC6B, TOMM40L, TOP1MT, TOP3B, TOP6BL, TP53BP1, TP53I3, TPM3, TRABD2A, TRAF3IP3, TRAPPC4, TRIM33, TRIM37, TRIQK, TRMO, TRMT2B, TRMT6, TRMU, TRNAU1AP, TRPM7, TRPT1, TSC22D2, TSNARE1, TTC3, TTC38, TTC7A, TTL, TTLL3, TTLL4, TUBA4A, TUT4, TWF1, TYMP, TYW3, U2AF1L4, UBE2T, UCHL5, ULK4, UNKL, UPF3A, UPP1, UROS, USF2, USP15, USP21, USP30, USP53, VILL, VIM, VPS13B, VPS26A, VPS29, VPS51, VRK2, WARS1, WASHC3, WASHC4, WASHC5, WDR19, WDR20, WDR27, WDR33, WDR44, WDR47, WHR1, WIPF1, WSB1, XAF1, XPNPEP1, XRCC4, YPEL5, ZBTB1, ZBTB24, ZBTB49, ZC3H11A, ZCCHC10, ZDHHC16, ZDHHC3, ZEB2, ZFPL1, ZFYVE16, ZFYVE19, ZKSCAN4, ZMAT1, ZMIZ1, ZMYM6, ZMYND8, ZNF10, ZNF100, ZNF107, ZNF136, ZNF143, ZNF160, ZNF195, ZNF213, ZNF266, ZNF273, ZNF286A, ZNF337, ZNF35, ZNF438, ZNF45, ZNF473, ZNF480, ZNF487, ZNF493, ZNF506, ZNF532, ZNF551, ZNF559, ZNF559-ZNF177, ZNF561, ZNF570, ZNF573, ZNF600, ZNF619, ZNF638, ZNF654, ZNF680, ZNF706, ZNF75A, ZNF75D, ZNG1B, ZSWIM7, ZWINT
